Paper: PMC7491318
Gene lists read by software from the paper's tables and supplementary files (Rummagene). Names were converted to human gene symbols, whatever the organism studied; row order is not kept.

Column: fncel-14-00272.nxml--Protein_name
Caption: is interesting to note that four of this group (PCDG4, SC6A6, S38A4, and S38A2; **Table 1**)  Effects of low glucose on proteins involved in neurotransmission activity*Proteins with their abundances reduced by low glucose supplyPCDG4SC6A6S38A4S38A2Proteins with their abundances not further affected by low glucose supplyNPTXRNCOR2CDNFNRP1NRP2ESYT1UPAR
Genes (7): CDNF NRP1 NRP2 PLAUR NPTXR ESYT1 NCOR2

Column: Table_1.XLSX-Table_S2-Table_S2_Primers_used_in_this_study
Caption: in singlicate with additional analyses of conditioning runs and QC pools as described in **Supplementary Table S1**  Click here for additional data file
Genes (10): HK2 PFKL ALDOA GAPDH SPAG1 HK1 PDK1 PGM1 GYS1 PFKP

Column: Table_1.XLSX-Table_S9-Unnamed_1
Caption: in singlicate with additional analyses of conditioning runs and QC pools as described in **Supplementary Table S1**  Click here for additional data file
Genes (60): POLR2C AXL POLR2B NUSAP1 P4HA2 MMP14 SERPINF1 KDM4A CKS2 CDC42EP2 POLR2G CDC20 TLK1 FADS3 ZWINT SCN2A PLIN2 IL3RA GAS1 HMCES PLOD1 POLR2A NOSIP DHRS1 GYS1 PNO1 EDF1 CIRBP SFR1 PDK1 NDRG1 PLOD2 ERO1A EIF1 RCN3 POLR3H CD109 NSA2 GRB10 GLIPR2 CPT1C DDR2 SERF2 SPC24 SCOC UCK2 CENPE POLR2I CCND1 SQOR FN1 SIK3 PUM3 POLDIP3 JAK1 EIF1B HMOX1 LOXL3 ABCF3 EFEMP2
